Paper: PMC11932684
Source: Rummagene, which extracts columns of genes from supplementary tables. Genes are given as human symbols even where the study used another organism, and not in the table's order.

Column: main.nxml-Table_2-Gene
Genes (8): ACSL4, COL1A1, ELOVL7, FABP4, FASN, GAPDH, MMP2, SLC27A6
